Paper: PMC12141457
Gene lists read by software from the paper's tables and supplementary files (Rummagene). Names were converted to human gene symbols, whatever the organism studied; row order is not kept.

Column: 41598_2025_5556_MOESM1_ESM.xlsx-DEG-Table_S2_The_DEGs_between_chemo-sensitive_group_and_chemo-resistant_group
Genes (396): CSGALNACT1, IFI16, PROM2, SPRED1, TPST1, TACC1, SLC25A40, GCC2, STMN2, SSPN, GPR137B, RASGRF2, AHNAK2, DIPK2B, PPP1R12B, CYTIP, GLT8D2, PKD2, SIK1, WNT5A, MSN, ADAM9, CXCL6, C1QTNF6, CAV2, COLEC12, ZNF512, ATP2B4, CD36, VGLL3, NR3C1, COL16A1, ANTXR2, RGL1, RGS5, THBS1, C5orf63, ADORA1, IMPA1, SPINK4, GAD1, NFKBIZ, APLN, CHI3L1, PLCL2, SPARCL1, IL1RN, TRPA1, SI, KIF26B, SAMD9, ADAMTS1, ANGPTL2, COL15A1, IL7R, NFAT5, ARHGAP31, JMJD1C, METTL4, CYTL1, EPYC, PXDN, RBBP8, ROCK1, TLE4, EFNB2, ZBTB7C, SLC6A19, BNIP2, RHBDL2, CLMP, RIOK3, SPRR2D, ADGRF5, TRERF1, VAT1L, GNA15, PDK4, AIDA, ABLIM3, DHFR, BCL2L11, ITPRID2, SYTL2, SLC11A1, MAP3K2, NR5A2, RAB7B, FAM20C, XPR1, ACKR1, FLNC, NECTIN4, REEP3, RSPO3, FGD5, CASD1, TFR2, TSPAN18, CSGALNACT2, CCL22, VPS35L, USP12, PSCA, LYPD3, GPX8, AIRE, PECAM1, CCN3, PI15, KLF9, TAF1A, LYST, A2M, FSCN1, IL1R1, GREM1, MYRFL, KLF13, STYK1, EMP1, KATNBL1, SAMD9L, CDH5, LPIN2, LHFPL6, PTAFR, DNAJB4, SLFN5, MMP13, MAP1B, STRIP2, S100A5, NTSR1, LHFPL2, MILR1, GJA1, SECISBP2L, FGF7, ITPKB, ETS1, UHMK1, SPRR2A, AFAP1L1, ABCA5, ZNF367, ATP8A1, EGFLAM, C1orf115, TCAF1, APC, TDRP, TOX2, RNF212, EPHA3, S100A3, MEOX1, TRIB2, MEF2A, DSG3, NDC80, CLDN12, TIMP2, SDCBP, ECM1, MMP19, MICALL2, CCDC69, SLFN12, PTHLH, MTARC2, NSD3, S1PR1, P2RY14, CALCRL, TM4SF4, RUNX2, CDC42BPA, SLC46A3, AMOTL1, FNIP2, KIF14, IL6R, FAM81A, COL5A3, GALNT5, ETV1, EMCN, AKAP11, PTPN22, CD109, GREM2, DYSF, OTUD6B, TNC, SPESP1, EDIL3, OSBPL7, GALNT7, CFH, DTL, APLNR, PRKCH, CLIC5, AKAP9, COL7A1, NIBAN1, FABP2, PPARGC1A, ARGLU1, CLIC6, CAV1, IL6ST, MMP1, RB1, CENPQ, PIK3AP1, TJP1, ABCG2, BHLHE41, TFPI, CACNA1C, GPR162, CD55, GPR171, PODXL, PHLDB2, ITGAV, GEM, ELK3, CAVIN2, CLIC2, NR4A3, ARHGEF4, RASSF5, LPGAT1, MDFIC, RGS2, DGKH, MMP10, KRT6A, AOC1, PALM2AKAP2, AQP3, SGMS2, BROX, TFF2, DPYSL2, GPAT3, MUC2, PTPRM, PCDH17, FILIP1L, DLC1, NTN1, CCDC9B, CLEC14A, NXF3, CHGA, AHNAK, MYCT1, PITPNM3, C4BPB, CSF1, EFNA2, GREP1, LATS2, OGN, RASSF2, CYBRD1, HMCN2, LAMC3, SLCO2A1, ADTRP, GNA14, TM4SF18, MDFI, CD300E, DDR2, PLCG2, AKAP13, PAG1, RNASEL, CXCL12, DOC2B, CRABP2, CD69, INPP1, MAP3K6, S100A9, SLC41A1, ROBO4, SERPINB5, CCDC68, SOX1, TWF1, RCAN2, FGR, PRKAR2B, SLC6A7, ANP32E, ZNF697, NCF2, SERPINB9, EPAS1, DDX60L, ADGRL4, PTGS1, KIAA0040, IL24, CARD6, MBOAT2, ZEB1, SMCHD1, DNM1, EDEM3, XDH, GPAT2, FABP4, MINDY2, MAN1A2, PBX3, MYRF, PRDM1, TNFAIP2, AGR3, FCHO2, TCF4, RSPO2, CD93, LPCAT4, PDE4D, TACSTD2, KDR, SPPL2A, FAM3C, GDA, SKAP2, RHOJ, VCAM1, LAT2, NAB1, DST, MRGPRF, JCAD, SYNPO, GRAMD1B, ADGRF4, AQR, SPRR1B, DEGS1, SCARA5, RAB27A, GPR183, GALNT15, HIF1A, MMRN1, TMED7, PEAR1, PDGFRA, HPGD, GASK1B, CA13, CLEC1A, VWF, TNFRSF11B, PRRT2, TEK, SLC12A6, YOD1, MMRN2, GSDMB, CHI3L2, CAMSAP2, ARHGAP11A, PCSK5, LYVE1, IRAG1, CYYR1, CDH17, HEG1, OSMR, GTF2A1, LRRCC1, RELL1, MLPH, GIMAP7, CPEB4, JAM2, SELP, ZNF770, FIBCD1, NEK7, ENPP2, MTMR10, KCNK1
